Gene lists read by software from the paper's tables and supplementary files (Rummagene). Names were converted to human gene symbols, whatever the organism studied; row order is not kept.

Genes (5): RPS17, RPS18, RPS19, RPS20, RPS21
Column: mmc3.pdf-36-No

Genes (5): FAU, HTR1E, RPS27, RPS28, RPS29
Column: mmc3.pdf-38-No

Paper: PMC12270052
